Paper: PMC12455875
Gene lists read by software from the paper's tables and supplementary files (Rummagene). Names were converted to human gene symbols, whatever the organism studied; row order is not kept.

Column: HEM3-9-e70218-s003.xlsx-Supp_Table_7-Supplemental_Table_7_Linear_regression_model_adjusted_by_BM_infiltration_adj_p_0_01_CoMMpass_dataset
Genes (541): A1BG, A2M, ABCC3, ABI3BP, ABLIM3, ACAD11, ACSM5, ADA2, ADAP2, ADORA3, ADPRHL1, AFAP1L1, AGK, AGMAT, AGPAT2, AIF1, AIMP2, AK9, ALDH1A1, ALDH2, ALG9, AMIGO2, ANKHD1, ANKRD23, AOAH, APH1A, APH1B, APLP1, APOC1, APOE, APOL3, ARAP1, ARF5, ARHGAP25, ARL11, ARRB2, ASAP1, ASB2, ASPM, ATG13, AURKB, AXL, AZU1, B3GNT7, BAK1, BASP1, BCAR3, BCAS4, BCL2L2, BET1L, BIRC5, BMP6, C1QA, C1QB, C1QC, C1R, C1orf162, C1orf35, C3orf18, CA1, CA14, CA8, CAB39L, CACYBP, CCDC150, CCDC86, CCL25, CCNA2, CCNB2, CCT3, CD163, CD19, CD4, CD5L, CD79A, CD81, CD84, CDC20, CDC42SE1, CDCA8, CDIN1, CDV3, CENPE, CENPF, CENPI, CENPL, CENPU, CEP120, CETP, CHCHD3, CHD3, CHML, CHRDL1, CKS1B, CLIC3, CLK2, CLMB, CLN5, CNIH4, COA6, COG3, COG6, COL6A2, COQ2, CORO1B, CORO7, COX20, COXFA4L2, CP, CPQ, CRACR2B, CRELD1, CRIP2, CRYL1, CSF1R, CST7, CTPS1, CTTNBP2NL, CXCL12, CXCL16, CXCL2, DAP3, DARS2, DBN1, DDR1, DDX3Y, DEDD, DELE1, DENND3, DENND5B, DEPTOR, DERL3, DHRS3, DLG4, DLGAP5, DMTN, DNAJC3, DPEP3, DRP2, EBI3, EEF2KMT, EFNA3, EGFL7, EIF1AY, EIF4G3, ELANE, ELK3, ELK4, EMP1, ENO1, ENTPD4, ERCC1, ERICH6B, ERVK3-1, ESPL1, ESYT1, FABP3, FANCE, FASTKD4, FBXW7, FCER1G, FCGR3A, FEZ1, FGF17, FH, FIRRM, FKBPL, FLAD1, FNDC3A, FNDC3B, FOLR2, FOXM1, FPR3, FSCN1, FTL, FUT4, FXYD6, FZD3, GALNT10, GAR1, GAREM1, GDF7, GFRA2, GGA2, GGTA1, GIMAP1, GIMAP4, GIMAP8, GLCCI1, GNA15, GNG11, GPCPD1, GPHRA, GPR137B, GPR15, GPR180, GPR34, GPR65, GTF3A, GTSE1, HAAO, HASPIN, HCK, HEATR6, HEMK1, HJURP, HK3, HLA-DOA, HLA-DPA1, HLA-DPB1, HLA-DQA1, HLA-DQB1, HMOX1, HNMT, HOXA1, HPS3, HS2ST1, HS3ST2, IFI16, IL17RC, IL18, IL2RB, IQGAP3, IQSEC2, IRF8, ITGAD, ITGB2, ITM2B, ITPK1, KCNA5, KCNE3, KCNJ5, KCNMA1, KDM5D, KIF11, KIF13B, KIF14, KIF18A, KIF18B, KIF22, KIF2C, KIFC1, KLF12, KLHDC9, KLHL23, KLHL6, LAG3, LAMB2, LILRA1, LILRB5, LNX2, LPAR5, LPIN3, LRCH1, LRP1, LST1, LTBP3, LTC4S, LYAR, LYVE1, M1AP, MADD, MARCHF8, MBNL2, MCM4, MCUB, MDK, MELK, MICU2, MIIP, MMP19, MOXD1, MPEG1, MPO, MPPED2, MRC1, MRC2, MRO, MRPL24, MRPL9, MRPS17, MRPS31, MRPS35, MRTO4, MS4A6A, MS4A7, MSH5, MSR1, MT1F, MTIF3, MTMR11, MTMR6, MYCBP2, MYH15, MYO1G, MZT1, N4BP2L2, NCAPG, NCOA7, NDC80, NDFIP2, NEK11, NEK2, NID1, NINJ2, NLK, NLRP7, NODAL, NOTCH3, NPM2, NR1D2, NR1I3, NRM, NRP1, NTAN1, NTHL1, NTPCR, NUDT11, NUF2, NUP133, NUP58, NUPR1, NYNRIN, OPN3, ORC1, OSBP, OSBPL10, OSBPL2, OSTM1, OTOA, OXER1, P2RY13, P2RY6, P2RY8, PAG1, PALM2AKAP2, PAQR4, PARP4, PARPBP, PCBP4, PCED1B, PCMTD1, PCSK2, PCTP, PDCD1LG2, PDCL3, PDE6G, PDHA1, PDLIM2, PDS5B, PDZD11, PIGC, PIP5K1B, PIPOX, PITPNC1, PKMYT1, PLA2G7, PLAAT2, PLAC8, PLCB4, PLCG2, PLEKHG1, PLEKHG5, PLK4, PLPP5, PMVK, POLE2, POLR1D, POU2AF1, PPARG, PPBP, PPFIBP2, PPOX, PREX1, PRG2, PRG3, PRKCA, PROSER1, PRR3, PSMC3IP, PSMD4, PSTPIP2, PTGER2, PTGR1, PTGS1, PTPRC, PXMP2, RAB27A, RAB2B, RAB3IL1, RAB42, RAB5A, RAB8B, RACGAP1, RAD17, RAP1GDS1, RBBP8, RBM26, RBM34, RBM6, REEP5, RFC2, RGCC, RNASE3, RNASEH2B, RNF6, RNGTT, RO60, RORA, RPL21, RPP40, RPS4Y1, RRP15, RTL6, RUMY1, RUMY4, RUSC1, RYBP, S100A10, SAP18, SASH1, SCAPER, SCARF1, SCIMP, SCN1B, SCNM1, SDC3, SEC24A, SEC62, SELENBP1, SELENOP, SETDB2, SF3B4, SFN, SIDT1, SIGLEC1, SIGLEC11, SIGLEC7, SIGLEC9, SIX5, SLAMF8, SLC16A8, SLC22A17, SLC25A6, SLC46A3, SLC4A1, SLC7A8, SLCO2B1, SMIM12, SMIM35, SNAPIN, SNRPE, SNX27, SOBP, SORBS3, SP140, SPAG5, SPATS2, SPC24, SPIC, SRD5A1, STX6, SUCNR1, SUPT20H, SUV39H1, SYK, TAB2, TACO1, TADA1, TAGLN2, TARS2, TBCEL, TBX21, TCF7L2, TDRP, TECTA, TENT2, TGFBI, THBS3, TIAM1, TIMD4, TIPRL, TK1, TLL2, TM9SF2, TMEM131L, TMEM150B, TMEM183A, TMEM26, TMEM9, TMPRSS11E, TMSB4X, TMSB4Y, TNFRSF13C, TNFRSF4, TPT1, TPX2, TRABD2A, TRANK1, TRIM47, TROAP, TSEN15, TSFM, TTC9, TUBB, TYMS, TYROBP, UBE2C, UBE2J1, UBE2L5, UBE2T, UBL3, UBQLN4, URB2, USH2A, USP12, USP31, USP8, USP9Y, USPL1, UTY, VASN, VCAM1, VCF2, VDR, VPS36, VWA8, WDFY4, WEE1, WNT1, WNT10B, XPO4, YWHAH, ZC3H12D, ZCCHC24, ZDHHC20, ZFY, ZMYND15, ZNF185, ZNF385A, ZNF709

Column: HEM3-9-e70218-s003.xlsx-Supp_Table_7-Unnamed_1
Genes (548): A1BG, A2M, ABCC3, ABCF2-H2BK1, ABI3BP, ABLIM3, ACAD11, ACBD6, ACSM5, ADA2, ADAP2, ADPRHL1, AFAP1L1, AGK, AGMAT, AGPAT2, AIF1, AIMP2, AK9, ALDH1A1, ALDH2, ALG9, AMIGO2, ANKHD1, ANKRD23, AOAH, APH1A, APH1B, APLP1, APOC1, APOE, APOL3, ARAP1, ARF5, ARHGAP25, ARL11, ARPIN, ARRB2, ASAP1, ASB2, ASPM, ATG13, AURKB, AXL, AZU1, B3GNT7, BAK1, BASP1, BCAR3, BCAS4, BCL2L2, BET1L, BIRC5, BMP6, C1QA, C1QB, C1QC, C1R, C1orf162, C1orf35, C3orf18, CA1, CA14, CA8, CAB39L, CACYBP, CCDC150, CCDC86, CCL14, CCL18, CCL25, CCNA2, CCNB2, CCT3, CD163, CD19, CD4, CD5L, CD79A, CD81, CD84, CDC20, CDC42SE1, CDCA8, CDIN1, CDV3, CENPE, CENPF, CENPI, CENPL, CENPU, CEP120, CETP, CHCHD3, CHD3, CHML, CHRDL1, CKS1B, CLIC3, CLK2, CLMB, CLN5, CNIH4, COA6, COG3, COG6, COL6A2, COQ2, CORO1B, CORO7, COX20, COXFA4L2, CP, CPQ, CRACR2B, CRELD1, CRIP2, CRYBG1, CRYL1, CSF1R, CST7, CTPS1, CTTNBP2NL, CXCL12, CXCL16, CXCL2, DAP3, DARS2, DBN1, DDR1, DDX3Y, DEDD, DELE1, DENND3, DENND5B, DEPTOR, DERL3, DHRS3, DLG4, DLGAP5, DMTN, DNAJC3, DPEP3, DRP2, EBI3, EEF2KMT, EFNA3, EGFL7, EIF1AY, EIF4G3, ELANE, ELK3, ELK4, EMP1, ENO1, ENTPD4, ERCC1, ERFL, ERICH6B, ERVK3-1, ESPL1, ESYT1, FABP3, FANCE, FASTKD4, FBXW7, FCER1G, FCGR3A, FEZ1, FGF17, FH, FIRRM, FKBPL, FLAD1, FNDC3A, FNDC3B, FOLR2, FOXM1, FPR3, FSCN1, FTL, FUT4, FXYD6, FZD3, GALNT10, GAR1, GAREM1, GDF7, GFRA2, GGA2, GGTA1, GIMAP1, GIMAP4, GIMAP8, GLCCI1, GNA15, GNG11, GPCPD1, GPHRA, GPR137B, GPR15, GPR180, GPR34, GPR65, GTF3A, GTSE1, H3-7, HAAO, HASPIN, HCK, HEATR6, HEMK1, HJURP, HK3, HLA-DOA, HLA-DPA1, HLA-DPB1, HLA-DQA1, HLA-DQB1, HMOX1, HNMT, HOXA1, HPS3, HS2ST1, HS3ST2, IFI16, IL17RC, IL18, IL2RB, IQGAP3, IQSEC2, IRF8, ITGAD, ITGB2, ITM2B, ITPK1, KCNA5, KCNE3, KCNJ5, KCNMA1, KDM5D, KIF11, KIF13B, KIF14, KIF18A, KIF18B, KIF22, KIF2C, KIFC1, KLF12, KLHDC9, KLHL6, LAG3, LAMB2, LILRA1, LILRB5, LNX2, LPAR5, LPIN3, LRCH1, LRP1, LST1, LTBP3, LTC4S, LYAR, LYVE1, M1AP, MADD, MARCHF8, MBNL2, MCM4, MCUB, MDK, MELK, MICU2, MIIP, MMP19, MOXD1, MPEG1, MPO, MPPED2, MRC1, MRC2, MRO, MRPL24, MRPL9, MRPS17, MRPS31, MRPS35, MRTO4, MS4A6A, MS4A7, MSH5, MSR1, MT1F, MTIF3, MTMR11, MTMR6, MYCBP2, MYH15, MYO1G, MZT1, N4BP2L2, NCAPG, NCOA7, NDC80, NDFIP2, NEK11, NEK2, NID1, NINJ2, NLK, NLRP7, NODAL, NOTCH3, NPM2, NR1D2, NR1I3, NRM, NRP1, NTAN1, NTHL1, NTPCR, NUDT11, NUF2, NUP133, NUP58, NUPR1, NYNRIN, OPN3, ORC1, OSBP, OSBPL10, OSBPL2, OSTM1, OTOA, OXER1, P2RY13, P2RY6, P2RY8, PAG1, PALM2AKAP2, PAQR4, PARP4, PARPBP, PCBP4, PCED1B, PCMTD1, PCSK2, PCTP, PDCD1LG2, PDCL3, PDE6G, PDHA1, PDLIM2, PDS5B, PDZD11, PIGC, PIP5K1B, PIPOX, PITPNC1, PKMYT1, PLA2G7, PLAAT2, PLAC8, PLCB4, PLCG2, PLEKHG1, PLEKHG5, PLK4, PLPP5, PMVK, POLE2, POLR1D, POU2AF1, PPARG, PPBP, PPFIBP2, PPOX, PREX1, PRG2, PRG3, PRKCA, PROSER1, PRR3, PSMC3IP, PSMD4, PSTPIP2, PTGER2, PTGR1, PTGS1, PTPRC, PXMP2, RAB27A, RAB2B, RAB3IL1, RAB42, RAB5A, RAB8B, RACGAP1, RAD17, RAP1GDS1, RBBP8, RBM26, RBM34, RBM6, REEP5, RFC2, RGCC, RNASE3, RNASEH2B, RNF6, RNGTT, RO60, RORA, RPL21, RPP40, RPS4Y1, RRP15, RTL6, RUMY1, RUMY4, RUSC1, RYBP, S100A10, SAP18, SASH1, SCAPER, SCARF1, SCIMP, SCN1B, SDC3, SEC24A, SEC62, SELENBP1, SELENOP, SETDB2, SF3B4, SFN, SIDT1, SIGLEC1, SIGLEC11, SIGLEC7, SIGLEC9, SIX5, SLAMF8, SLC16A8, SLC22A17, SLC25A6, SLC46A3, SLC4A1, SLC7A8, SLCO2B1, SMIM12, SMIM35, SNAPIN, SNRPE, SNX27, SOBP, SORBS3, SP140, SPAG5, SPATS2, SPC24, SPIC, SRD5A1, STX6, SUCNR1, SUPT20H, SUV39H1, SYK, TAB2, TACO1, TADA1, TAGLN2, TARS2, TBCE, TBCEL, TBX21, TCF7L2, TDRP, TECTA, TENT2, TGFBI, THBS3, TIAM1, TIMD4, TIPRL, TK1, TLL2, TM9SF2, TMEM131L, TMEM150B, TMEM183A, TMEM26, TMEM9, TMIGD3, TMPRSS11E, TMSB4X, TMSB4Y, TNFRSF13C, TNFRSF4, TPT1, TPX2, TRABD2A, TRANK1, TRIM47, TROAP, TSEN15, TSFM, TTC9, TUBB, TYMS, TYROBP, UBE2C, UBE2J1, UBE2L5, UBE2T, UBL3, UBQLN4, URB2, USH2A, USP12, USP31, USP8, USP9Y, USPL1, UTY, VASN, VCAM1, VCF2, VDR, VPS36, VWA8, WDFY4, WEE1, WNT1, WNT10B, XPO4, YWHAH, ZC3H12D, ZCCHC24, ZDHHC20, ZFY, ZMYND15, ZNF185, ZNF385A, ZNF709

Column: HEM3-9-e70218-s003.xlsx-Supp_Table_8-Supplemental_Table_8_Linear_regression_model_adjusted_by_BM_infiltration_adj_p_0_01_Validation_dataset
Genes (476): ABCC1, ABCG1, ABHD10, ABHD15, ACBD6, ACOT9, ACSL1, ACSS1, ADA2, ADCY3, ADORA2A, ADRM1, ADSS2, AFF2, AGMAT, AGRN, AHNAK, AIM2, AIP, ALDH2, AMIGO1, AMIGO2, AMMECR1, AMPD1, ANKRD33B, ANXA11, ANXA2, APOBEC3B, ARAP1, AREG, ARNT, ARPC1B, ARPC2, ARPC5, ASCC1, ATF4, ATG4C, ATM, ATP11C, ATP2A3, ATXN1, BAIAP3, BAK1, BET1L, BFSP2, BHLHE41, BMAL2, BMP8B, BRCC3, BTG2, BTN3A2, C1orf35, CACYBP, CAPNS1, CARD19, CARNS1, CBX6, CCNH, CCT3, CCT5, CD109, CD27, CD52, CD79A, CD86, CDC42, CDC42SE1, CDK17, CEP350, CHAF1B, CHLSN, CHM, CHML, CHODL, CIRBP, CLEC2D, CLIC1, CLIC5, CLIP1, CNIH4, COA6, CORO1A, CORO1C, CORO7, CRELD1, CRIP1, CTH, CTSA, CTSC, DCHS1, DDX21, DDX52, DECR1, DENND1B, DENND5B, DERL3, DESI2, DHX40, DHX9, DIAPH1, DLGAP4, DMD, DNAJC25, DOCK10, DOCK11, DOCK8, DOK3, DOP1B, DPP7, DTWD2, DUSP1, DYNC1LI1, EGR1, EGR2, EGR3, EHD3, EIF4A3, EIF4EBP1, EMP1, EMP3, ENO1, EPCIP, ERCC1, ESR2, ESYT1, ETS1, FADS3, FAIM, FAM13A, FAM171B, FAS, FBN1, FBXW7, FCHSD2, FGF2, FGFRL1, FH, FKBP11, FKBP2, FLAD1, FLNA, FLOT2, FLT3, FMNL1, FNDC3B, FOS, FOSB, FRY, FUT8, FZD4, GALNT3, GBP2, GLCCI1, GLUD1, GNAI3, GNS, GPR63, GPX4, GSPT1, GTF2H2C, H4C12, HABP4, HACD2, HDLBP, HEATR1, HEMK1, HIBCH, HS2ST1, HSD17B4, HSPA1A, HYCC1, IARS2, IDH1, IL16, IL27RA, INF2, ING5, IQGAP1, IRAK1, ITGB1BP1, JPT2, JUN, JUNB, JUP, KAT8, KBTBD8, KCNA5, KCTD1, KEAP1, KIF21B, KIF3B, KIFAP3, KIT, KLHL6, KRAS, LAPTM4A, LAX1, LBR, LCP1, LCP2, LDHA, LGALS1, LGALS3, LIN37, LIPA, LRIG3, LRRC3, LY75-CD302, LYRM1, MACIR, MAP1B, MAP3K2, MAP4, MARCHF5, MARCHF7, MCM6, MCMBP, MCTP2, MCUB, MEAF6, MEF2C, MEI1, MELK, MFSD6, MGAT5, MOB1A, MOXD1, MPHOSPH8, MRPL28, MRPL39, MTHFD2, MVP, MYB, MYBPC2, MYL12A, MYL6, MYO1E, MZB1, NAA10, NAGA, NBEAL1, NCOA7, NDFIP2, NDST1, NDUFS2, NEDD9, NEK7, NETO2, NIBAN1, NLN, NOC2L, NOP53, NPEPPS, NR3C2, NR4A1, NR4A2, NR4A3, NRSN2, NSMCE3, NTAN1, NUCB2, NUDT16, NUDT5, NUP107, NUP133, NUP153, NXT2, OPA3, OPTN, OVOL1, OXSR1, P2RX7, P2RY2, P2RY6, P4HA1, PAIP2B, PALM2AKAP2, PAQR4, PARP16, PBDC1, PBXIP1, PCDHB9, PCK2, PCMTD1, PDCL3, PDE4B, PDK1, PDK4, PES1, PFN1, PHF19, PIGH, PIP5K1B, PKP2, PLAAT4, PLAGL2, PLEC, PLPP5, PLXNA1, PNN, POF1B, POGK, POLR1A, PPIL2, PPP1R12A, PPP1R18, PPP1R21, PRKD2, PRRC2B, PRXL2B, PSMA7, PSMB4, PSMD1, PSMD11, PSME3, PTEN, PTPN13, RAB29, RAB35, RAB3GAP2, RAB5C, RABGAP1L, RABIF, RAP1GDS1, RAP2B, RAPGEF4, RB1, RBM14-RBM4, RBM7, RCC2, RCOR3, RECQL, RGCC, RGS13, RHOB, RHOC, RND3, RNF34, RNFT2, RNH1, RO60, RP2, RPRD1B, RPS6KA4, RPS6KA5, RPS6KB2, RRBP1, RRP8, RSPH4A, RSU1, RTL5, S100A10, S100A11, S1PR1, SANBR, SAT2, SCAMP5, SCD5, SEC62, SEMA3G, SEMA4B, SEPHS2, SEPTIN3, SESN2, SF3B4, SFT2D2, SH2B3, SH2D4A, SH3BGRL3, SH3RF3, SHLD2, SIDT1, SIX5, SLC10A3, SLC22A5, SLC27A5, SLC30A5, SLC35E4, SLC39A7, SLC45A4, SLK, SMAD2, SMG1, SNX27, SNX29, SOD1, SP140, SQLE, SRGAP2, SRGAP2B, SRMS, SSR4, STARD8, STK26, STK38, STK38L, STOX1, STRN, STX2, STX6, SVIP, SYNE2, SYNE3, SYVN1, SZRD1, TAGAP, TAGLN2, TAP1, TARS1, TASOR, TBCB, TBCEL, TIPRL, TK2, TMBIM1, TMEM108, TMEM43, TMX2, TNFRSF4, TNIP2, TOB2, TPM3, TPPP, TPR, TRANK1, TRIB3, TRIM47, TRIM8, TRMT1L, TSEN15, TTBK2, TTC13, TUBA1C, TUBG1, TYMP, UBE2A, UBR5, UFM1, UGCG, UHMK1, USH2A, USP14, UTP20, UTP25, UTRN, UTS2R, VANGL1, VLDLR, VPS29, VPS39, WARS1, WDR25, WEE1, WHAMM, WNK1, XPA, XRCC4, YEATS2, YPEL5, YWHAB, YWHAH, ZBTB20, ZC3H6, ZCCHC7, ZDHHC16, ZFP30, ZFP64, ZNF207, ZNF267, ZNF281, ZNF284, ZNF394, ZNF548, ZNF587, ZNF791, ZNF852

Column: HEM3-9-e70218-s003.xlsx-Supp_Table_8-Unnamed_1
Genes (479): ABCC1, ABCG1, ABHD10, ABHD15, ACBD6, ACOT9, ACSL1, ACSS1, ADA2, ADCY3, ADORA2A, ADRM1, ADSS2, AFF2, AGMAT, AGRN, AHNAK, AIM2, AIP, ALDH2, AMIGO1, AMIGO2, AMMECR1, AMPD1, ANKRD33B, ANXA11, ANXA2, APOBEC3B, ARAP1, AREG, ARNT, ARPC1B, ARPC2, ARPC5, ASCC1, ATF4, ATG4C, ATM, ATP11C, ATP2A3, ATXN1, BAIAP3, BAK1, BET1L, BFSP2, BHLHE41, BMAL2, BMP8B, BRCC3, BTG2, BTN3A2, C1orf35, CACYBP, CAPNS1, CARD19, CARNS1, CBX6, CCNH, CCT3, CCT5, CD109, CD27, CD52, CD79A, CD86, CDC42, CDC42SE1, CDK17, CEP350, CHAF1B, CHLSN, CHM, CHML, CHODL, CIRBP, CLEC2D, CLIC1, CLIC5, CLIP1, CNIH4, COA6, CORO1A, CORO1C, CORO7, CRELD1, CRIP1, CTH, CTSA, CTSC, DCHS1, DDX21, DDX52, DECR1, DENND1B, DENND5B, DERL3, DESI2, DHX40, DHX9, DIAPH1, DLGAP4, DMD, DNAJC25, DOCK10, DOCK11, DOCK8, DOK3, DOP1B, DPP7, DTWD2, DUSP1, DYNC1LI1, EGR1, EGR2, EGR3, EHD3, EIF4A3, EIF4EBP1, EMP1, EMP3, ENO1, EPCIP, ERCC1, ESR2, ESYT1, ETS1, FADS3, FAIM, FAM13A, FAM171B, FAS, FBN1, FBXW7, FCHSD2, FGF2, FGFRL1, FH, FKBP11, FKBP2, FLAD1, FLNA, FLOT2, FLT3, FMNL1, FNDC3B, FOS, FOSB, FRY, FUT8, FZD4, GALNT3, GBP2, GLCCI1, GLUD1, GNAI3, GNS, GPR63, GPX4, GSPT1, GTF2H2C, H4C12, HABP4, HACD2, HDLBP, HEATR1, HEMK1, HIBCH, HS2ST1, HSD17B4, HSPA1A, HYCC1, IARS2, IDH1, IL16, IL27RA, INF2, ING5, IQGAP1, IRAK1, ITGB1BP1, JPT2, JUN, JUNB, JUP, KAT8, KBTBD8, KCNA5, KCTD1, KEAP1, KIF21B, KIF3B, KIFAP3, KIT, KLHL6, KRAS, LAPTM4A, LAX1, LBR, LCP1, LCP2, LDHA, LGALS1, LGALS3, LIN37, LIPA, LOC102724428, LOC124906010, LOC728743, LRIG3, LRRC3, LY75-CD302, LYRM1, MACIR, MAP1B, MAP3K2, MAP4, MARCHF5, MARCHF7, MCM6, MCMBP, MCTP2, MCUB, MEAF6, MEF2C, MEI1, MELK, MFSD6, MGAT5, MOB1A, MOXD1, MPHOSPH8, MRPL28, MRPL39, MTHFD2, MVP, MYB, MYBPC2, MYL12A, MYL6, MYO1E, MZB1, NAA10, NAGA, NBEAL1, NCOA7, NDFIP2, NDST1, NDUFS2, NEDD9, NEK7, NETO2, NIBAN1, NLN, NOC2L, NOP53, NPEPPS, NR3C2, NR4A1, NR4A2, NR4A3, NRSN2, NSMCE3, NTAN1, NUCB2, NUDT16, NUDT5, NUP107, NUP133, NUP153, NXT2, OPA3, OPTN, OVOL1, OXSR1, P2RX7, P2RY2, P2RY6, P4HA1, PAIP2B, PALM2AKAP2, PAQR4, PARP16, PBDC1, PBXIP1, PCDHB9, PCK2, PCMTD1, PDCL3, PDE4B, PDK1, PDK4, PES1, PFN1, PHF19, PIGH, PIP5K1B, PKP2, PLAAT4, PLAGL2, PLEC, PLPP5, PLXNA1, PNN, POF1B, POGK, POLR1A, PPIL2, PPP1R12A, PPP1R18, PPP1R21, PRKD2, PRRC2B, PRXL2B, PSMA7, PSMB4, PSMD1, PSMD11, PSME3, PTEN, PTPN13, RAB29, RAB35, RAB3GAP2, RAB5C, RABGAP1L, RABIF, RAP1GDS1, RAP2B, RAPGEF4, RB1, RBM14-RBM4, RBM7, RCC2, RCOR3, RECQL, RGCC, RGS13, RHOB, RHOC, RND3, RNF34, RNFT2, RNH1, RO60, RP2, RPRD1B, RPS6KA4, RPS6KA5, RPS6KB2, RRBP1, RRP8, RSPH4A, RSU1, RTL5, S100A10, S100A11, S1PR1, SANBR, SAT2, SCAMP5, SCD5, SEC62, SEMA3G, SEMA4B, SEPHS2, SEPTIN3, SESN2, SF3B4, SFT2D2, SH2B3, SH2D4A, SH3BGRL3, SH3RF3, SHLD2, SIDT1, SIX5, SLC10A3, SLC22A5, SLC27A5, SLC30A5, SLC35E4, SLC39A7, SLC45A4, SLK, SMAD2, SMG1, SNX27, SNX29, SOD1, SP140, SQLE, SRGAP2, SRGAP2B, SRMS, SSR4, STARD8, STK26, STK38, STK38L, STOX1, STRN, STX2, STX6, SVIP, SYNE2, SYNE3, SYVN1, SZRD1, TAGAP, TAGLN2, TAP1, TARS1, TASOR, TBCB, TBCEL, TIPRL, TK2, TMBIM1, TMEM108, TMEM43, TMX2, TNFRSF4, TNIP2, TOB2, TPM3, TPPP, TPR, TRANK1, TRIB3, TRIM47, TRIM8, TRMT1L, TSEN15, TTBK2, TTC13, TUBA1C, TUBG1, TYMP, UBE2A, UBR5, UFM1, UGCG, UHMK1, USH2A, USP14, UTP20, UTP25, UTRN, UTS2R, VANGL1, VLDLR, VPS29, VPS39, WARS1, WDR25, WEE1, WHAMM, WNK1, XPA, XRCC4, YEATS2, YPEL5, YWHAB, YWHAH, ZBTB20, ZC3H6, ZCCHC7, ZDHHC16, ZFP30, ZFP64, ZNF207, ZNF267, ZNF281, ZNF284, ZNF394, ZNF548, ZNF587, ZNF791, ZNF852
